Paper: PMC10327107
Source: Rummagene, which extracts columns of genes from supplementary tables. Genes are given as human symbols even where the study used another organism, and not in the table's order.

Column: media-4.xlsx-Table_S3-Table_S3_Ligand_receptor_pairs_used_for_SCOTIA_analysis_
Caption: Table S3 Ligand receptor pairs used for SCOTIA analysis
Genes (149): ADM2, ANGPT1, ANGPT2, ANGPT4, ANGPTL1, ANXA1, APOB, AZGP1, BGN, BMP2, BMP3, BMP4, BMP5, BMP6, BMP7, CAMP, CCL11, CCL13, CCL15, CCL19, CCL2, CCL20, CCL21, CCL23, CCL26, CCL28, CCL3, CCL4, CCL8, CD14, CLCF1, COL11A1, COL14A1, COL18A1, COL1A1, COL1A2, COL3A1, COL4A1, COL4A5, COL5A1, COL5A2, COL6A1, COL6A2, COL6A3, COL8A1, CRP, CSF2, CSF3, CXCL1, CXCL10, CXCL12, CXCL2, CXCL3, CXCL5, CXCL6, CXCL9, DCN, EFNA1, FGF1, FGF18, FGF2, FGF7, FGF9, FGG, FN1, GAS6, GDF10, GDF6, GDF9, GZMB, HGF, IAPP, IFNA1, IFNB1, IFNG, IFNL2, IFNL3, IGF1, IL10, IL11, IL12B, IL15, IL16, IL17A, IL17B, IL18, IL1A, IL1B, IL1RN, IL2, IL20, IL23A, IL24, IL34, IL6, IL7, INHA, INHBA, INHBB, INS, KLK3, LGALS3BP, LIF, LYZ, MMP1, MMP7, MMP9, NPPB, NPPC, OSM, PDGFA, PDGFB, PDGFC, PDGFD, PF4, PGF, PPBP, PROK2, RARRES2, RSPO1, RSPO3, S100A8, S100A9, SAA1, SCGB3A1, SLPI, SPINK1, SPP1, TGFB1, TGFB2, TGFB3, THBS1, THBS2, TIMP1, TNF, TNFSF12, TSLP, VCAN, VEGFA, VEGFB, VEGFC, VTN, VWF, WNT11, WNT2, WNT3, WNT5A, WNT7A, WNT7B

Column: media-4.xlsx-Table_S3-Unnamed_1
Caption: Table S3 Ligand receptor pairs used for SCOTIA analysis
Genes (133): ACKR3, ACKR4, ACVR1, ACVR1B, ACVR2A, ACVRL1, AXL, BMPR1A, BMPR2, CAV1, CCR1, CCR10, CCR2, CCR5, CCR7, CCRL2, CD36, CD4, CD44, CD47, CD48, CD53, CD63, CD79A, CMKLR1, CNTFR, CSF1R, CSF2RA, CSF2RB, CSF3R, CXCR1, CXCR2, CXCR3, CXCR4, DDR1, DDR2, EGFR, ENG, EPHA2, EPHA3, EPHA4, EPHA7, EPHB2, EPHB6, EPOR, FGFR1, FGFR2, FGFR3, FLT1, FPR1, FZD1, FZD4, FZD5, FZD6, FZD7, FZD8, IFNAR1, IFNAR2, IFNGR1, IFNGR2, IGF1R, IGF2R, IL10RA, IL10RB, IL11RA, IL12RB1, IL12RB2, IL15RA, IL17RA, IL17RB, IL18R1, IL1R1, IL1R2, IL1RAP, IL20RA, IL22RA1, IL2RA, IL2RB, IL2RG, IL3RA, IL6R, IL6ST, IL7R, INSR, ITGA1, ITGA2, ITGA3, ITGA5, ITGA6, ITGA9, ITGAL, ITGAM, ITGAV, ITGB1, ITGB2, ITGB5, ITGB6, ITGB8, KDR, LDLR, LIFR, LTBR, MARCO, MERTK, MET, NGFR, NOTCH3, NPR1, NPR2, NPR3, OLR1, OSMR, PDGFRA, PDGFRB, PROKR1, RAMP1, RAMP2, RAMP3, ROR1, RYK, SELL, TEK, TGFBR1, TGFBR2, TIE1, TLR1, TLR2, TLR4, TNFRSF11B, TNFRSF12A, TNFRSF1A, TNFRSF1B, TNFRSF21
